Paper: PMC6970988 (part 2 of 3)
Gene lists read by software from the paper's tables and supplementary files (Rummagene). Names were converted to human gene symbols, whatever the organism studied; row order is not kept.

Column: 41598_2020_57723_MOESM3_ESM.xls-venn_subsets-GSE75949_NPC
Caption: Supplemental Table S5
Genes (1310): ABAT ABCA2 ABCC9 ABCG1 ABCG2 ABHD16B ACBD7 ACER2 ACHE ACKR5 ACP3 ACRBP ACSM2B ACVRL1 ADAM11 ADAM28 ADAMTS10 ADAMTS12 ADAMTS15 ADAMTS16 ADAMTS18 ADCY1 ADCY5 ADGRA2 ADGRD1 ADGRF1 ADGRG2 ADGRL3 ADH1B ADH1C ADH6 ADPRH ADRA2A AFF3 AGAP5 AGAP9 AGR2 AGTR1 AGXT2 AK6 AK9 AKAP5 ALX3 AMIGO1 AMPH ANGPT1 ANGPTL6 ANKDD1A ANKEF1 ANKHD1-EIF4EBP3 ANKRD35 ANKRD44 ANKRD65 ANO1 ANO8 ANOS1 ANP32D ANXA13 ANXA9 AOAH AOC1 APBA1 APCDD1 APOA1 APOA2 APOC3 APOL4 AQP1 AQP6 ARFGEF3 ARHGAP11B ARHGAP15 ARHGAP25 ARHGAP28 ARHGAP33 ARHGAP39 ARHGAP42 ARHGAP44 ARHGAP9 ARHGEF15 ARHGEF25 ARHGEF35 ARHGEF39 ARL17B ARMH1 ARPIN ARPIN-AP3S2 ARSI ASIC1 ASPA ASPN ASTL ASXL3 ATL1 ATOH7 ATP1A2 ATP6V0A4 ATP6V0D2 ATRNL1 AVPR2 AXIN2 AZIN2 AZU1 B3GALT2 B4GALNT3 BACH2 BBIP1 BCHE BFSP1 BICDL1 BIN2 BLNK BMP3 BOLA2B BRINP1 BRIP1 BRME1 BSND BST1 BTBD19 BTBD8 BTBD9 BTK C11orf21 C15orf62 C17orf107 C19orf38 C19orf44 C1QL4 C1QTNF7 C2CD3 C2orf72 C3orf18 C5orf63 CA14 CABP1 CACNA2D1 CACNG4 CADPS2 CALB1 CALCA CALCB CAMK1G CAMK4 CAPN6 CAPSL CARMIL2 CASKIN1 CASR CASTOR2 CATIP CBARP CBFA2T3 CBLN2 CCDC121 CCDC122 CCDC136 CCDC152 CCDC18 CCDC181 CCDC183 CCDC3 CCDC30 CCDC40 CCDC69 CCDC74B CCDC78 CCDC80 CCDC88B CCDC88C CCL14 CCL19 CCL4 CCM2L CCNE2 CCRL2 CCSER1 CCZ1B CD163 CD19 CD1C CD2 CD27 CD28 CD300A CD300E CD300LB CD36 CD38 CD3D CD3E CD3G CD4 CD5 CD86 CD8A CD8B CDC42BPG CDH12 CDH20 CDH7 CDH9 CDHR2 CDKL5 CEBPA CECR2 CEL CELF6 CENPI CEP131 CEP162 CEP57L1 CEP97 CERS1 CFAP126 CFAP251 CFAP43 CFAP44 CFAP70 CFAP73 CFAP91 CFD CFP CHADL CHGA CHGB CHI3L1 CHODL CHRNA1 CHRNA4 CHRNA7 CHRNE CHRNG CHST1 CIART CITED1 CKAP2L CLDN8 CLEC10A CLEC18B CLEC3B CLGN CLIC3 CLMB CMTM1 CNIH3 CNKSR1 CNNM2 CNTN1 CNTN4 CNTN5 CNTNAP2 CNTNAP3B COL12A1 COL21A1 COL26A1 COL28A1 COL2A1 COL6A6 COL9A2 COL9A3 COLQ COMMD3-BMI1 COXFA4L2 CPLANE2 CPLX1 CPNE5 CPZ CR1 CRACD CRACR2B CRB2 CRISPLD1 CSF1R CSF2RB CSGALNACT1 CSNK1A1L CSNK2A3 CSRNP3 CSTA CTAGE4 CTAGE8 CTSG CTSW CUX2 CX3CR1 CXXC4 CYB5R2 CYB5R5 CYP2D7 CYP2S1 CYP4X1 CYRIA CYSRT1 CYTIP CYTL1 DAAM2 DAB1 DACH2 DAGLA DAPK2 DAPL1 DBF4B DCAF15 DCC DCHS2 DCLK2 DDI2 DDIAS DDTL DEFA1 DEFA1B DEFA3 DEGS2 DGKE DGKK DHRS2 DIPK2B DIRAS1 DISP3 DKK2 DMGDH DMRT3 DNAAF3 DNAJC12 DNTT DOC2B DOCK3 DOCK8 DOK2 DOK3 DOK6 DPEP2 DPF3 DPP10 DPP6 DPYSL5 DTX1 DTX3 DUS2 DUSP26 DZIP1L E2F8 EBF1 EBF2 EBF4 ECEL1 ECRG4 EDAR EDRF1 EFHC2 EFNA2 EGFL6 EGFLAM EGR4 EHF EIF3CL ELF5 ELL3 ELMO3 ELOVL2 EMB EMILIN3 ENOX1 EPB42 EPHA3 EPHA7 EPHB6 EPHX3 EPM2A EPOR EPPK1 ERCC6L ERG ERMARD ESCO2 ESRP1 ESRRB EVI2B EXO1 EXOC3L1 EYA1 F10 FABP1 FAM111B FAM124A FAM151A FAM161B FAM162B FAM167A FAM169A FAM184A FAM184B FAM222A FAM229A FAM3B FAM43B FAM78A FAM78B FAM81A FAM86B1 FANCM FAP FAT3 FAT4 FBLL1 FBLN2 FBLN7 FBN2 FBN3 FBXL7 FBXO10 FCGR1A FCHSD1 FCN1 FGD2 FGF10 FGF7 FGF8 FGFR2 FIRRM FLI1 FLRT1 FMN1 FNDC1 FOLR2 FOXD2 FOXI1 FOXO6 FPR1 FRAT1 FREM1 FREM2 FRRS1 FRY FRZB FXYD1 FXYD3 GAB2 GAL3ST4 GALNT17 GAREM2 GARNL3 GAS2 GAS7 GASK1A GATA5 GATB GCNT4 GDF1 GDNF GFRA3 GGTA1 GIMAP1 GIMAP1-GIMAP5 GIPC2 GJA3 GJA5 GJB1 GK3 GLI1 GLI4 GLT1D1 GMCL2 GNG3 GOLGA6L4 GOLGA6L9 GOLGA8N GOLGA8O GOLGA8R GPC2 GPD1 GPER1 GPR132 GPR135 GPR137C GPR162 GPR173 GPR34 GPR75-ASB3 GPR84 GPRIN2 GPRIN3 GRAMD1B GREB1 GRHL2 GRIK2 GRIP1 GRK3 GSTM5 GSTT2B GTF2H2C_2 GYPA GZMA GZMB GZMK H2AC15 H2AC19 H3C10 H3C13 H3C6 H4C11 H4C15 HAO2 HAS1 HASPIN HAUS5 HBE1 HBG1 HCAR2 HCAR3 HECW2 HEMGN HEPH HEY2 HHIPL1 HLA-DRB1 HLA-DRB5 HLX HMCN1 HNF4A HNF4G HNRNPA1L2 HOPX HOXD4 HPGDS HRC HSD17B2 HTR1F HTR6 HUNK HYAL3 ICA1L ICE2 ICOS IDI2 IDUA IFNLR1 IGDCC3 IGDCC4 IGFBPL1 IGLL1 IGLL5 IGLON5 IGSF9 IGSF9B IKZF1 IL1RN IL21R IL2RB IL3RA ILDR2 INS-IGF2 IQANK1 IQCC IQGAP2 IQGAP3 IQSEC2 IQSEC3 IRF4 ISLR ITGA9 ITGAL ITGAM IZUMO4 JADE2 JCAD JMJD7-PLA2G4B KALRN KANTR KATNAL2 KAZALD1 KBTBD8 KCNA5 KCNAB3 KCNC3 KCNE3 KCNH2 KCNJ1 KCNJ10 KCNMB1 KCNMB4 KCNN1 KCNS3 KEL KHDC1 KIAA1614 KIF13A KIF14 KIF15 KIF24 KIF26A KIF4B KIF7 KIRREL2 KIT KIZ KLC3 KLHL25 KLHL29 KLHL6 KLRB1 KLRK1 KMT2D KNDC1 KRABD1 KREMEN2 KRT1 KRT5 KSR1 L3MBTL1 L3MBTL4 LAG3 LAMA2 LAMC3 LAMP5 LARGE2 LASP1NB LCK LDLRAD4 LEF1 LEFTY1 LGALS2 LGI1 LGR5 LILRA5 LILRB2 LILRB4 LILRB5 LIN9 LINGO1 LMNTD2 LMX1B LNX1 LOC391322 LOC728743 LONRF2 LPAR4 LPL LRMDA LRRC10B LRRC19 LRRC37A2 LRRC37A3 LRRC4B LRRC4C LRRC7 LRRC70 LRRC75A LRRC75B LRRIQ1 LRRK2 LRRN3 LRRTM2 LY6G5B LY6H LY86 LYPD6 LYVE1 LYZ MAGED4B MAGI2 MAML3 MAMSTR MANEAL MAP1LC3B2 MAP2 MAP2K6 MAP4K1 MAP6 MAPK15 MAPK8IP1 MARK4 MATK MCEMP1 MEF2C MEOX1 METAP1D METTL24 MFAP5 MISO1 MMP23B MMRN2 MND1 MNDA MOB3C MORN1 MPO MPP7 MPPED2 MPV17L MRAP2 MROH1 MS4A6A MSR1 MTBP MTCL1 MTERF2 MTERF4 MTSS2 MTUS1 MUC6 MUSTN1 MYCL MYH14 MYL4 MYO15A MYO15B MYO7B MYOM3 MZB1 NAALAD2 NAALADL1 NAALADL2 NAIP NAP1L3 NAPRT NAT2 NBEA NBPF11 NBPF12 NBPF15 NBPF3 NBPF9 NCAM2 NCKAP5 NCOA2 NDNF NDUFC2-KCTD14 NEDD8-MDP1 NEFM NEU3 NEURL1B NFAM1 NFE2 NHSL1 NHSL2 NIBAN3 NIPSNAP3B NKAIN2 NKAIN3 NMU NOMO3 NOTUM NPAS2 NPHS1 NPIPA1 NPIPA3 NPIPA5 NPIPA7 NPIPA8 NPIPB3 NPIPB5 NPIPB9 NPNT NPR3 NR3C2 NR4A3 NRG3 NRGN NRIP2 NRL NRN1 NRROS NSG1 NSUN7 NTF3 NTF4 NTRK2 NTRK3 NUDT17 NUDT4B NUTM2B NUTM2D NYAP1 NYNRIN OBSCN OCA2 OLFM3 OLFML1 OLFML2A OLFML2B OLFML3 OPCML OPHN1 OR2A4 OR2W3 ORC1 OSR1 OSR2 OVCA2 OVOL1 OXER1 OXGR1 P2RX1 PACRG PAIP2B PALM3 PAM16 PAMR1 PCDH10 PCDH12 PCDH15 PCDH20 PCDHB10 PCDHB12 PCDHB13 PCDHB14 PCDHB16 PCDHB3 PCDHB5 PCDHB6 PCDHB8 PCDHGA10 PCDHGA2 PCDHGA3 PCDHGA4 PCDHGA5 PCDHGA6 PCDHGA9 PCDHGB2 PCDHGB6 PCDHGB7 PCDHGC4 PDCD1 PDE11A PDE1B PDE5A PDE7B PDGFRA PDXDC1 PDZD2 PDZD4 PDZRN3 PEAR1 PEDS1-UBE2V1 PEG3 PFKFB2 PGAM2 PGBD5 PHACTR1 PHACTR3 PHF21B PHF8 PHOSPHO2-KLHL23 PHYHIPL PID1 PIDD1 PIEZO2 PIH1D2 PINLYP PITPNM3 PJVK PLA2G4F PLAC1 PLCB1 PLCE1 PLCG1 PLD4 PLEKHA6 PLEKHG4B PLEKHH1 PLP1 PLPPR3 PLSCR4 PLXDC1 PLXNA4 PLXNC1 PMF1-BGLAP PNMA3 POLR3E POMC POMK POTEI POTEJ POU2AF1 POU2AF3 POU3F4 POU6F1 PPAN-P2RY11 PPARGC1A PPFIA4 PPIAL4A PPIAL4C PPIAL4G PPIP5K1 PPP1R1B PPP1R2B PPP1R37 PPP1R3F PRAM1 PRDM11 PRDM5 PRF1 PRH1 PRIMPOL PRKG1 PROCA1 PROSER3 PROX1 PRR19 PRR22 PRR35 PRR5-ARHGAP8 PRRT1 PRSS12 PRSS50 PRTG PRTN3 PTGER1 PTGER3 PTPN7 PTPRC PTPRCAP PTPRO PVRIG PXYLP1 PYURF QRICH2 RAB11FIP4 RAB39B RAB40A RAB6D RAD54L RADIL RAG1 RALGPS1 RAMP3 RANBP17 RAPGEF5 RAPGEFL1 RASA4B RASGEF1B RASGRP1 RASGRP2 RASL12 RCSD1 REM2 RERG RET RFLNA RFTN2 RFX2 RGPD5 RGPD8 RHOH RIBC2 RIC1 RIMBP2 RIMS3 RIPK3 RIPOR3 RNASE2 RNF125 RNF175 RNF224 ROBO2 ROR2 RPEL1 RPL10L RPL17-C18orf32 RPL36A-HNRNPH2 RPRM RPS10-NUDT3 RPS6KA6 RPSA2 RSKR RSPH14 RSPO1 RTN4R RUBCNL S1PR4 SAMD14 SAMD15 SAP25 SAPCD1 SARDH SARM1 SBK2 SCARF1 SCGB3A1 SCN7A SCNN1B SCNN1G SCT SCUBE1 SCX SDK2 SEC14L6 SELENOV SELL SELPLG SEMA3D SEMA3G SERPINF1 SETSIP SGCG SH2D2A SH3GL3 SHANK1 SHD SHE SHISA8 SHISAL1 SHROOM1 SHROOM2 SIGLEC5 SIGLEC9 SIRT4 SIX1 SLA2 SLC13A1 SLC13A2 SLC14A2 SLC15A1 SLC16A13 SLC16A14 SLC17A1 SLC18A2 SLC22A6 SLC24A3 SLC25A27 SLC26A7 SLC32A1 SLC35E2B SLC38A11 SLC38A4 SLC45A1 SLC46A1 SLC4A1 SLC4A9 SLC51B SLC5A12 SLC5A9 SLC60A1 SLC8A1 SLC9A3 SLFN12 SLFN13 SLIT1 SLIT3 SLITRK5 SLITRK6 SLX1A SLX1B SMIM22 SMIM5 SMN2 SMPD3 SNCAIP SNX20 SOCS7 SOWAHA SOWAHB SOX13 SP6 SPACA6 SPATA17 SPATA25 SPATA33 SPC25 SPEF1 SPEF2 SPIB SPIDR SPIN2B SPMIP4 SPMIP5 SPOCK3 SPON2 SPSB4 SPTA1 SRCIN1 SRGAP2B SRGAP2C SSC4D ST6GAL2 ST6GALNAC5 ST8SIA2 ST8SIA4 STAB1 STARD5 STAT4 STBD1 STK32A STON1 STOX1 STPG1 SUGCT SULF1 SULT1A4 SULT4A1 SUSD5 SWT1 SYCE1L SYCE2 SYK SYNDIG1 SYNE3 SYNGAP1 SYT1 TAF1L TAGAP TAS2R5 TASL TBC1D10C TBC1D31 TBC1D32 TBC1D3C TBX18 TCF21 TCL1A TCP11L2 TCTN2 TEKTIP1 TENM2 TESK2 TESMIN TEX15 TEX9 TICRR TIGD7 TJP3 TLCD2 TLCD4-RWDD3 TLR1 TM6SF1 TMC6 TMEFF2 TMEM100 TMEM132D TMEM164 TMEM170B TMEM174 TMEM200C TMEM221 TMEM240 TMEM252 TMEM26 TMEM35A TMEM35B TMEM72 TMEM86B TMSB15B TMTC1 TMTC2 TNFRSF13C TNFSF13 TNFSF8 TNNC1 TNNI3 TONSL TPPP TPPP3 TRABD2B TRAF3IP3 TRAIP TREM1 TRERF1 TRIM39-RPP21 TRIM54 TRIM62 TRIM71 TRIM73 TRPM5 TRPV1 TSNARE1 TSPAN11 TTC24 TTC36 TUB TVP23C-CDRT4 TZMP1 UBA7 UBAP1L UBE2NL UGT3A2 UMAD1 UNC13D UNC5C UNC5CL UNC5D UPK2 UPK3BL1 USHBP1 USP18 USP2 USP20 USP51 USP9Y VASH2 VAT1L VAV1 VEPH1 VGLL1 VIL1 VILL VIPR2 VSIG10L VSIG4 VSTM2B VSTM4 VTCN1 VTN VWC2 WASHC1 WDFY4 WDR86 WDTC1 WIPF3 WNK2 WSCD2 XCL2 XK YPEL4 ZAP70 ZBED8 ZBTB12 ZBTB37 ZBTB46 ZBTB49 ZBTB9 ZCCHC18 ZDHHC11 ZFAND4 ZFP14 ZFP69 ZFPM2 ZGLP1 ZGRF1 ZHX1-C8orf76 ZIK1 ZMAT4 ZNF100 ZNF101 ZNF112 ZNF114 ZNF141 ZNF19 ZNF214 ZNF225 ZNF229 ZNF230 ZNF236 ZNF324B ZNF34 ZNF345 ZNF383 ZNF385B ZNF385C ZNF391 ZNF423 ZNF439 ZNF442 ZNF461 ZNF469 ZNF471 ZNF487 ZNF488 ZNF501 ZNF506 ZNF521 ZNF525 ZNF528 ZNF530 ZNF534 ZNF547 ZNF548 ZNF550 ZNF569 ZNF571 ZNF582 ZNF585B ZNF607 ZNF624 ZNF628 ZNF658 ZNF662 ZNF681 ZNF687 ZNF714 ZNF717 ZNF730 ZNF736 ZNF737 ZNF749 ZNF750 ZNF780B ZNF782 ZNF783 ZNF793 ZNF799 ZNF81 ZNF813 ZNF841 ZNF844 ZNF846 ZNF852 ZNF865 ZNF879 ZNF891 ZNF90 ZNG1F ZSCAN12 ZSCAN20 ZSCAN23 ZSCAN5A ZSWIM3 ZSWIM9 ZXDA

Column: 41598_2020_57723_MOESM3_ESM.xls-venn_subsets-GSE75949_NPC_UdRPC
Caption: Supplemental Table S5
Genes (1805): AAAS AAMDC AASDH AASS ABCA3 ABCA5 ABCB8 ABCC1 ABCC10 ABCC6 ABCD1 ABHD14A-ACY1 ABHD16A ABHD18 ABO ABR ABRAXAS1 ACAP3 ACBD4 ACCS ACE ACSF2 ACSF3 ACSM2A ACSS3 ACTMAP ACY3 ADAM33 ADAM8 ADAMTS13 ADAMTS2 ADAMTS7 ADAMTSL1 ADAMTSL4 ADAP1 ADCK5 ADCY2 ADCY7 ADD2 ADGRB1 ADGRE2 ADGRG5 ADGRG6 ADGRL1 ADGRL4 ADIRF ADM5 ADPRHL1 ADRA2B AFAP1L2 AGAP1 AGAP4 AGAP6 AGFG2 AGK AHDC1 AK4 AKAP17A AKR1C1 AKT2 ALDH5A1 ALG10B AMBRA1 AMER1 AMH AMIGO3 AMN AMN1 AMPD3 ANAPC15 ANAPC2 ANK2 ANK3 ANKFY1 ANKMY2 ANKRA2 ANKRD16 ANKRD23 ANKRD42 ANKRD45 ANLN ANXA2R AP1G2 AP4B1 AP4E1 AP4M1 AP4S1 AP5S1 APAF1 APBA2 APBB1 APBB2 APLP1 APOBEC3G APOBR APOC1 APOL3 AQP7 ARAP1 ARHGAP11A ARHGAP19 ARHGAP23 ARHGAP27 ARHGAP32 ARHGAP45 ARHGAP6 ARHGAP8 ARHGEF10L ARHGEF16 ARHGEF19 ARHGEF28 ARHGEF37 ARHGEF4 ARHGEF5 ARHGEF9 ARL17A ARL6 ARMCX5 ARMCX5-GPRASP2 ARMH4 ARNT2 ARPC4-TTLL3 ARRB2 ARSL ARVCF AS3MT ASGR1 ASPDH ASPG ASPM ASPNAT ASRGL1 ASTE1 ASTN2 ATAT1 ATF6B ATF7 ATF7IP ATM ATOH8 ATOSA ATOSB ATP10A ATP23 ATP2A3 ATP5MF-PTCD1 ATP6V1G2 ATP7A ATP8A1 ATP9B ATXN7L1 ATXN7L2 AURKB B3GNT3 B3GNT9 B9D1 BACE1 BAG6 BAHCC1 BBC3 BBOF1 BBS5 BBS9 BCAM BCAS3 BCL2L11 BCL2L2-PABPN1 BCL9L BCLAF3 BCOR BCORL1 BDH1 BDH2 BDP1 BEND3 BEND5 BICRA BICRAL BIVM-ERCC5 BLM BLTP1 BMF BMP2K BMP8A BOC BORCS5 BORCS8 BPNT1 BRCA1 BRF1 BRICD5 BTBD7 BTN3A1 BTN3A2 BTN3A3 BUB1 BUB1B C10orf95 C11orf52 C12orf76 C14orf93 C16orf46 C16orf54 C16orf86 C18orf32 C19orf47 C1QL1 C1QTNF3 C1QTNF6 C1RL C1orf74 C20orf96 C21orf58 C2CD2L C2CD4C C2CD5 C2orf15 C2orf81 C3 C4orf33 C8orf58 CACFD1 CACHD1 CACNB1 CACTIN CALHM2 CAMK1D CAMK2G CAMKK1 CAMKK2 CAMTA2 CAND2 CAPRIN2 CAPS CARD16 CARD8 CARF CASP8 CASTOR1 CBLN3 CBX7 CBX8 CCDC117 CCDC125 CCDC138 CCDC14 CCDC149 CCDC150 CCDC154 CCDC157 CCDC159 CCDC61 CCDC71 CCDC74A CCDC77 CCDC85C CCDC9B CCHCR1 CCNE1 CCNF CCNO CCP110 CCR10 CCSAP CCZ1 CD109 CD22 CD300C CD33 CD37 CD79A CDC45 CDCA2 CDCA3 CDCA7L CDH15 CDH24 CDH4 CDHR5 CDIP1 CDK11A CDK18 CDK19 CDK20 CDK3 CDKL1 CDKL2 CDKN3 CDON CDPF1 CDRT4 CEACAM19 CELSR1 CELSR2 CEMP1 CENPA CENPE CENPN CENPO CENPT CEP112 CEP120 CEP128 CEP152 CEP164 CEP170B CEP192 CEP20 CEP250 CEP41 CEP43 CEP44 CEP70 CEP72 CEP76 CEP78 CEP85 CEP85L CERS4 CFAP90 CFAP96 CHDH CHRDL1 CHRNB4 CHTF18 CHURC1-FNTB CIAO3 CIC CIITA CIMAP1B CIMAP3 CIP2A CISD3 CIT CLASP2 CLASRP CLCN2 CLDN11 CLDN19 CLEC18A CLHC1 CLK2 CLK4 CLN8 CLPB CLSTN3 CMC4 CMPK2 CNIH2 CNPY4 CNTFR CNTNAP1 CNTRL CNTROB COL13A1 COL16A1 COL25A1 COL9A1 COLGALT2 COQ8A CORO6 COX20 CPAMD8 CPAP CPLANE1 CPNE7 CRACDL CREB3L4 CRISPLD2 CROCC CRTC1 CRYGS CRYM CSAD CSF3R CTC1 CTDP1 CTH CTIF CTNND1 CTSK CTTNBP2 CUL9 CWC25 CXCR3 CYB561A3 CYGB CYP2D6 CYP2U1 CYTH1 CYTH4 DAB2IP DALRD3 DBH DBP DCAF11 DCAF17 DCAF8 DCP1B DCPH1 DDB2 DDN DDX11 DDX39B DDX60 DDX60L DEMA1 DENND1B DENND1C DENND2B DENND3 DENND4A DENND6B DEPDC1 DEPDC1B DERL3 DES DGKA DGKD DGKQ DGKZ DHFR DHRS13 DHX35 DHX57 DIXDC1 DLG3 DLG4 DLG5 DLGAP3 DLGAP5 DLL1 DMTF1 DMTN DMXL1 DNAAF10 DNAH1 DNAI4 DNAJB5 DNAJC22 DNAJC27 DND1 DNM1 DOCK11 DOCK4 DOCK9 DOK1 DONSON DOP1A DOT1L DPH1 DPY19L2 DPY19L3 DRC10 DRC3 DRC8 DROSHA DSN1 DTX2 DUS4L DUSP15 DUSP16 DUSP18 DUSP8 DYNC2H1 DYNLT4 DYRK1B DYRK3 DZANK1 DZIP1 DZIP3 E2F2 E2F7 EBF3 ECE2 EEF2K EEF2KMT EEIG2 EEPD1 EFCAB11 EFCC1 EFHC1 EFNA3 EFR3B EFS EGLN3 EIF2D EIF3C EIF4E3 ELFN1 ELMO1 ELMOD3 ELN EME1 EME2 EML1 EML2 EMSY ENDOV ENGASE ENHO ENKD1 ENOX2 EPB41 EPB41L4A EPB41L4B EPG5 EPHA4 EPN2 EPN3 EPOP EPS8L1 EPS8L2 ERC1 ERCC2 ERCC4 ERCC6 ERI2 ERLN ERMAP ESPL1 ESRP2 ESRRG ETV1 EVC2 EXD3 EXO5 EZH1 F13A1 FAIM2 FAM110A FAM111A FAM114A2 FAM117A FAM120C FAM131A FAM149B1 FAM161A FAM185A FAM193A FAM193B FAM219A FAM219B FAM228B FAN1 FANCA FANCC FANCD2 FANCI FANK1 FAXDC2 FBF1 FBXL17 FBXL18 FBXL19 FBXL2 FBXL6 FBXO27 FBXO36 FBXO41 FBXO44 FDXR FES FEZ1 FGF11 FGF17 FGGY FHIP2B FHIT FHOD3 FIBIN FIGN FIGNL1 FIGNL2 FKBPL FLT4 FMNL1 FN3K FNDC5 FOXI2 FOXJ1 FOXM1 FOXP4 FPGT FRMD1 FRS3 FUZ GAB1 GABBR1 GAL3ST1 GAL3ST3 GALK2 GALNS GANC GATAD2B GCNT2 GDPD5 GEN1 GET4 GFRA1 GFUS GGACT GGT5 GGT7 GIN1 GINS3 GINS4 GIPC3 GIT2 GJC2 GK5 GLI2 GLIS1 GLIS2 GLT8D2 GLTPD2 GLUD2 GLYATL1 GMIP GMPR GNAO1 GNB1L GNB3 GNG2 GNLY GNRH1 GOLGA1 GON4L GON7 GP1BB GPAM GPANK1 GPBAR1 GPHA2 GPR161 GPR35 GPSM2 GPSM3 GRIK5 GSAP GSDMB GSE1 GSTT2 GTF2H2 GTF2I GTF2IRD1 GTPBP2 GTSE1 GYG2 GYPB GZMM H6PD HAAO HACE1 HAUS7 HAUS8 HDAC10 HDAC4 HEATR5A HEATR6 HECTD2 HECTD4 HELZ2 HEMK1 HEMK2 HENMT1 HEXD HEXIM2 HIF3A HINFP HIPK1 HIRA HJURP HK3 HMMR HMOX2 HNF1A HNF1B HOGA1 HOXA2 HOXB3 HOXC11 HOXC5 HSD17B1 HSPG2 HVCN1 HYDIN HYLS1 IBA57 ICAM4 IFI27L1 IFT140 IFT20 IFT56 IFT70A IFT80 IFT81 IGF2BP3 IGFLR1 IGIP IGSF9B IKZF4 IL16 IL1RAP IL2RG ILDR1 INCA1 INCENP ING4 INO80B INPP4A INPP5B INPP5D INPP5J INSYN1 INTS2 INTS6L INTS8 INTU INVS IPPK IRF5 IRX6 ISY1-RAB43 ITGAX ITPR1 JCHAIN JMJD7 JPH4 JRK KANK2 KANK3 KANSL1L KANSL3 KAT2B KAT5 KAT6B KATNIP KCNAB2 KCNC4 KCND1 KCNE5 KCNIP1 KCNIP3 KCNJ11 KCNJ12 KCNMB2 KCNMB3 KCNQ1 KCNQ2 KCP KCTD18 KCTD7 KDM2B KDM3A KDM4C KDM6A KDM8 KIAA0586 KIAA0753 KIAA1217 KIAA1549 KIAA1958 KIF18A KIF18B KIF20A KIF21B KIF23 KIF2C KIF3C KIF4A KIFC1 KIFC2 KISS1R KLC4 KLHDC7A KLHL14 KLHL17 KLHL26 KLHL27 KLK6 KMO KMT5C KNL1 KNSTRN KNTC1 KPTN KRABD2 KRABD3 KREMEN1 L1CAM LAMA1 LARS2 LAT2 LBX2 LCA5 LCAT LDLRAD2 LDLRAP1 LENG1 LENG8 LENG9 LFNG LGALS9 LIG3 LIMCH1 LIMD1 LIN7B LIPT2 LMBR1L LMF1 LMO7 LMOD1 LMTK1 LMTK3 LNP1 LOC728392 LOXL3 LOXL4 LPCAT2 LPIN3 LRCH4 LRFN1 LRP1 LRP4 LRP6 LRRC24 LRRC27 LRRC3 LRRC56 LSM14B LST1 LTB4R2 LTBP2 LYPD3 LYRM9 LYSET LYSMD1 LYST LZTS1 LZTS3 MACF1 MADCAM1 MADD MAFK MAGED4 MAGI1 MAMDC4 MAOB MAP3K10 MAP3K12 MAP3K14 MAP3K4 MAPK11 MAPK12 MAPK7 MAPK8 MAPKBP1 MARVELD2 MASP2 MATCAP1 MATCAP2 MBD5 MBLAC1 MBLAC2 MBOAT1 MCF2L MCM9 MCTP2 MDC1 MDH1B MDM4 MED12 MED15 MED25 MED26 MEF2B MEGF6 MEGF8 MEIS3 MELTF MESP1 METTL15 METTL17 METTL23 METTL25 METTL25B METTL6 METTL8 MFSD6L MGRN1 MIA2 MICA MICAL3 MICALL2 MICOS10-NBL1 MIDEAS MIGA2 MINDY4 MINK1 MKI67 MKNK1 MKS1 MLYCD MMAA MMACHC MMP19 MMS22L MNMIP1 MOK MON2 MPP2 MPP3 MRGPRF MRM1 MRNIP MROH6 MRTFA MRTFB MSANTD3-TMEFF1 MSMP MSTO1 MTCL2 MTFP1 MTG1 MTHFR MTRF1 MVB12B MXD3 MYLK MYO1F MYO1G MYO3A MYO5A MYO5C MYORG MYOZ1 MYRF MYSM1 N4BP2L1 NAA60 NAIF1 NAPA NAPB NAPEPLD NAV1 NBPF1 NCAM1 NCAPD2 NCAPG NCAPG2 NCAPH NCF1 NCKAP1L NCKAP5L NCOA6 NDC80 NDOR1 NDUFA6 NDUFAF5 NDUFAF7 NECAB3 NECTIN1 NEFL NEIL3 NEK11 NEK2 NEK3 NEK9 NEMP1 NEMP2 NF1 NFATC4 NFIX NFKBIL1 NFS1 NFXL1 NGFR NHEJ1 NHERF4 NHLRC4 NID2 NIPAL2 NIT1 NKAIN1 NKAIN4 NKD1 NLGN2 NLRP1 NLRP3 NLRX1 NME5 NMNAT1 NOL12 NOP9 NOS3 NOTCH4 NOVA1 NOVA2 NPAS1 NPB NPFF NPHP1 NPHP4 NPIPA2 NPRL2 NPRL3 NPTXR NPY1R NR2C2 NR4A1 NRDE2 NRF1 NRM NSD2 NSMCE3 NT5M NTN3 NUF2 NUSAP1 NUTM2A NXPH4 OBSL1 OCLN OGFOD2 OGFOD3 OIP5 OSBP2 OSBPL3 OSCP1 OSGEPL1 OXNAD1 P2RY8 P3H3 P3H4 PABIR2 PABPC1L PABPC3 PACRGL PADI2 PADI4 PAH PAK4 PALM2AKAP2 PAN2 PAQR4 PARD3B PARP11 PARP16 PARP8 PARPBP PARVG PAXIP1 PBK PCBD2 PCDH9 PCDHGA11 PCDHGA7 PCDHGB5 PCED1A PCED1B PCNX2 PCSK4 PCSK9 PCTP PCYOX1L PDE10A PDE3B PDE4A PDE4D PDE6B PDE6G PDK2 PDZD7 PEAK1 PELI3 PER1 PEX11A PEX12 PGAP1 PGAP2 PGAP4 PGBD2 PGPEP1 PHC3 PHF12 PHF19 PHLDB3 PHLPP1 PHOSPHO1 PHOSPHO2 PHRF1 PHTF2 PHYHD1 PI16 PIANP PIF1 PIGL PIK3CB PIK3R3 PILRB PIMREG PIP4K2B PITPNM2 PKMYT1 PKNOX2 PLA2G6 PLAC8 PLCB2 PLCB3 PLCD1 PLCH1 PLCXD1 PLEKHG2 PLEKHG4 PLEKHG5 PLEKHH3 PLEKHM3 PLK4 PLPP4 PLXNA3 PML PMS1 PMS2 PNMA2 PNMA6A PNMA8B POC1A POC5 POLA1 POLD1 POLE POLE2 POLH POLI POLK POLL POLQ POLR2J2 POM121 POT1 PPARA PPCDC PPIL2 PPIP5K2 PPL PPM1L PPM1M PPP1R10 PPP1R13L PPP1R18 PPP1R26 PPP1R3C PPP1R3E PPP1R3G PPP2R5D PRDM16 PRELID3A PRG2 PRICKLE3 PRIM1 PRKN PRMT2IP PRMT7 PROB1 PROM2 PRPF39 PRPF40B PRR11 PRR3 PRR5L PRRT2 PRRT3 PRSS22 PRSS53 PRUNE1 PRX PRXL2B PSD PSD3 PSMG4 PSRC1 PSTK PSTPIP1 PTBP2 PTCH1 PTCH2 PTK2B PTP4A3 PTPDC1 PTPN13 PTPN18 PTPN21 PTPN23 PTPN6 PTPRN2 PTPRS PTPRU PUS10 PWP2 PXMP4 PYCR3 PYROXD1 PYROXD2 QTGAL QTMAN R3HCC1L R3HDM2 RAB37 RAB3A RAB6B RABEP2 RABGAP1L RABGGTA RABL2B RACGAP1 RAD51AP1 RAD51D RAD52 RAD54B RANBP10 RANGRF RAP1GAP2 RAPGEF6 RAPH1 RARG RASA3 RASA4 RASSF5 RBFOX2 RBM12B RBM14-RBM4 RBM20 RBM43 RBM45 RBSN RCCD1 RCOR2 RECQL4 REEP2 RELT RFX1 RFX7 RGL2 RGL3 RGL4 RGS9 RHCE RHNO1 RHOBTB2 RHOF RHPN1 RIC8B RILP RIN1 RIN3 RMDN2 RNASEK RNF207 RNF208 RNF215 RNLS ROBO1 ROBO3 RPAP1 RPGR RPGRIP1L RPP14 RPS6KA5 RPS6KC1 RPTOR RREB1 RRM2 RRN3 RSPH1 RTEL1 RTL10 RTL5 RTN4RL1 RTN4RL2 RUMY1 RUNDC3A RUNX2 RXRB S100PBP SACK1D SALL4 SAMD11 SANBR SAPCD2 SARNP SATB1 SATB2 SAXO6 SCAI SCARA5 SCLY SCN2B SCNN1D SCRN3 SCTR SCYL3 SDCCAG8 SDK1 SDR39U1 SDR42E1 SEC16B SEC31B SEC61A2 SECTM1 SELENBP1 SEMA5B SEMA6C SEMA6D SENP7 SENP8 SEPSECS SERF1A SETD4 SETD6 SETDB1 SETDB2 SFI1 SFT2D3 SGK2 SGO2 SH2B1 SH2D3C SH3BGR SH3BP2 SH3BP5 SHANK2 SHF SHFL SHPRH SIAE SIDT1 SIK1 SIK3 SIMC1 SINHCAF SIRT3 SIRT6 SKA1 SKA3 SKIDA1 SLAIN1 SLC10A7 SLC12A6 SLC12A7 SLC16A1 SLC17A9 SLC22A23 SLC22A8 SLC24A1 SLC25A14 SLC25A30 SLC25A6 SLC29A2 SLC2A4 SLC35D4 SLC35E2B SLC36A1 SLC37A1 SLC37A2 SLC38A3 SLC38A5 SLC38A7 SLC39A7 SLC43A1 SLC4A3 SLC52A3 SLC6A19 SLC6A6 SLC6A9 SLC7A6 SLC7A6OS SLC9A5 SLC9B2 SLCO3A1 SLX4 SMDT1 SMG6 SMIM11 SMIM8 SMN1 SMPD4 SMYD4 SNAP25 SNCA SNCG SNED1 SNPH SNX16 SNX21 SORBS1 SORCS2 SORL1 SP4 SPACA9 SPAG5 SPATA24 SPATA6 SPATC1L SPECC1 SPECC1L SPEG SPICE1 SPIRE2 SPNS3 SPRN SPTB SPTBN2 SRGAP2 SRGAP3 SRPX SSBP2 SSH2 SSPN STAC2 STAMBPL1 STARD9 STK16 STK33 STOML1 STRADA STXBP1 SUGP2 SULT1C2 SURF2 SUSD4 SUV39H1 SVEP1 SYNE1 SYNE4 SYNGR1 SYNPO SYNRG SYT15 SYTL1 SYTL4 SZT2 TAB1 TAB3 TACC3 TADA2A TAF1 TAF6 TAF8 TAF9 TAMM41 TANC2 TANGO2 TBC1D10A TBC1D17 TBC1D19 TBC1D24 TBC1D2B TBCK TBXA2R TCAP TCEANC2 TCF7 TCF7L2 TCOF1 TDRD3 TECPR1 TECPR2 TEDC1 TEDC2 TEN1 TENM4 TEP1 TEPSIN TET2 TFAP4 TFDP2 TFEB THADA THAP8 THAP9 THBS3 THEMIS2 THNSL2 THRA THTPA TIMM23B TJP1 TK2 TLE4 TLE6 TLR3 TLR4 TMC4 TMC8 TMCC2 TMCO4 TMCO6 TMEM106A TMEM119 TMEM120B TMEM130 TMEM132E TMEM139 TMEM143 TMEM150C TMEM169 TMEM182 TMEM184A TMEM187 TMEM198 TMEM200B TMEM220 TMEM231 TMEM234 TMEM25 TMEM254 TMEM255B TMEM260 TMEM266 TMEM44 TMEM59L TMEM63B TMEM86A TMEM8B TMOD1 TMPRSS4 TNFRSF25 TNK2 TNNI1 TNRC6C TNS2 TOGARAM1 TOM1L1 TOMM6 TOP3B TOR2A TP53 TP53BP1 TRAF4 TRAF5 TRANK1 TRAPPC10 TRAPPC11 TRAPPC12 TRAPPC13 TRAPPC14 TREX1 TRIL TRIM14 TRIM16 TRIM17 TRIM22 TRIM3 TRIM41 TRIM45 TRIM46 TRIM52 TRIM6 TRIM66 TRIM68 TRIQK TRMT10B TRMT44 TRO TROAP TRPC1 TRPS1 TRPV2 TRPV4 TRRAP TSC1 TSC2 TSHZ1 TSPAN10 TSPAN32 TTBK2 TTC22 TTC28 TTC31 TTC7A TTC8 TTK TTLL1 TTLL3 TTLL4 TTLL5 TTYH1 TTYH2 TUBB1 TUBB3 TUBB4A TUBD1 TUBGCP3 TUBGCP5 TUBGCP6 TVP23A TVP23C TXNDC16 TXNRD3 UBALD1 UBE2V1 UBE3B UBE3D UBOX5 UBR3 UBXN8 UCN ULK2 UNC13B UNKL UPK1A USF3 USH1C USP19 USP21 USP27X USP28 USP35 USP40 USP43 USP54 USP6NL UTS2R UVSSA VANGL1 VASH1 VIPAS39 VMAC VPS13B VPS13D VPS33B VPS35L VPS50 VPS9D1 VRK2 VSTM2L VWA7 VWA8 WASHC2C WDPCP WDR25 WDR35 WDR62 WDR7 WDR73 WDR76 WDR81 WDR83 WDR90 WDR91 WFIKKN1 WIZ WNT4 WNT5B WNT9B WRAP53 WRAP73 XRCC3 XRRA1 YAF2 YBEY YBX2 YJEFN3 ZBTB22 ZBTB26 ZBTB3 ZBTB40 ZBTB47 ZBTB7C ZC3H10 ZC3H14 ZC3H6 ZC4H2 ZCCHC2 ZDHHC23 ZFP28 ZFP30 ZFP41 ZFP62 ZFP64 ZFP69B ZFYVE9 ZHX3 ZKSCAN3 ZKSCAN7 ZMAT1 ZMYM1 ZMYM3 ZMYND8 ZNF10 ZNF117 ZNF142 ZNF155 ZNF17 ZNF174 ZNF175 ZNF18 ZNF181 ZNF197 ZNF200 ZNF202 ZNF219 ZNF224 ZNF227 ZNF23 ZNF235 ZNF239 ZNF248 ZNF251 ZNF276 ZNF284 ZNF286A ZNF287 ZNF300 ZNF304 ZNF322 ZNF331 ZNF333 ZNF334 ZNF33A ZNF343 ZNF354C ZNF384 ZNF385A ZNF404 ZNF407 ZNF417 ZNF418 ZNF425 ZNF429 ZNF438 ZNF440 ZNF441 ZNF445 ZNF449 ZNF45 ZNF470 ZNF473 ZNF490 ZNF497 ZNF500 ZNF510 ZNF512B ZNF514 ZNF517 ZNF532 ZNF554 ZNF558 ZNF559 ZNF57 ZNF575 ZNF576 ZNF584 ZNF585A ZNF587 ZNF589 ZNF594 ZNF595 ZNF599 ZNF605 ZNF608 ZNF616 ZNF623 ZNF625 ZNF646 ZNF671 ZNF684 ZNF691 ZNF7 ZNF70 ZNF707 ZNF709 ZNF74 ZNF747 ZNF75D ZNF761 ZNF765 ZNF772 ZNF775 ZNF780A ZNF784 ZNF785 ZNF792 ZNF8 ZNF808 ZNF816 ZNF835 ZNF836 ZNF837 ZNF839 ZNF845 ZNF85 ZNF862 ZNF883 ZNG1A ZNRF3 ZSCAN1 ZSCAN2 ZSCAN25 ZSCAN26 ZSCAN29 ZSCAN30 ZSCAN32 ZSWIM8

Column: 41598_2020_57723_MOESM3_ESM.xls-venn_subsets-GSE23911_RPTEC_UdRPC
Caption: Supplemental Table S5
Genes (201): ABCB9 ABCC3 ABCF1 ABLIM3 ACSM5 ADAMTSL5 ADM2 ADORA1 AGPAT1 AIF1 AIRE AKR1C2 ALPK2 AOX1 APOM ARSG ASPHD1 ATG101 ATXN3 BGLAP BMAL1 BTC C6orf141 C6orf52 C8orf34 CABYR CAMK2B CAPN12 CCDC68 CCL28 CEACAM1 CFAP119 CFAP20 CFAP36 CFB CHAT CIPC CMTR2 CNFN CNIH1 CPEB2 CPEB3 CPTP CRACR2B CSNK2B CTSL CTSV CXCL8 CYP27B1 CYP2J2 CYP3A5 CYP46A1 CYP4F3 DCLRE1C DDIT4L DNMT3B DOK7 DORIP1 DRC11 DXO ENPP3 ENPP5 ESR1 EYA2 FAM24B FBXO15 FCN3 FIBCD1 FLOT1 FUT3 FUT6 GAL3ST2 GCNT3 GDPD1 GNRH2 GPAT2 GPER1 GSG1L HABP2 HERC6 HLA-DMA HLA-DPA1 HLA-DPB1 HLA-E HLA-F HLA-G HMCES HSD11B1L HSF2BP HSPA1A HYAL1 IFI27 ITGA10 JADE1 JADE2 KIAA0513 KLF8 KRT9 KRTAP3-2 LEPR LMNTD2 LRRC8E LTA LYPD5 MAMDC2 MARK1 MIEF1 MLXIPL MR1 MRPL57 MTERF1 MTERF3 MTERF4 MTURN MYH11 NAA38 NANOS3 NAP1L2 NAPRT NDRG4 NECAB2 NIPAL4 NOL3 NPC1L1 NXNL1 OAS2 OTULIN OXCT2 PCDHA11 PER3 PKIB PLA1A PLCH2 PLEKHN1 PLGLB1 POLR1H POU2F1 PPP1R11 PRIMPOL PXYLP1 RAB29 RADX RAET1G RHEX RINL RITA1 RNF128 ROM1 RTP4 SARAF SEPTIN4 SF3B6 SHBG SKIC2 SLC12A8 SLC17A3 SLC22A2 SLC23A1 SLC2A5 SLC30A2 SLC36A2 SLC38A6 SLC46A3 SLC4A5 SLC6A12 SLC8B1 SLC9A8 SNORC SPAG4 SPATA18 SPDYA STC2 STEAP3 SUGCT SYTL3 TAP1 TAPBP TATDN3 TBC1D32 TBC1D8B TICAM2 TIGD6 TMEM263 TNFRSF10C TRIM26 TRIM27 TUBB UQCC1 USH1G VIPR1 VPS52 WHR1 WNT16 XAF1 ZBTB20 ZNF268 ZNF484 ZNF536 ZNF541 ZNF566 ZP3

Column: 41598_2020_57723_MOESM3_ESM.xls-venn_subsets-GSE74450_fetalkidney_UdRPC
Caption: Supplemental Table S5
Genes (78): ADORA2B ADRA1D AIFM2 AP1S3 APOL6 BHLHE41 BIK BLOC1S5 BMAL2 C17orf67 CA13 CDCP1 CDH13 CPA4 CST6 DIAPH2 EEF1A2 EPHX4 ERVK3-1 FA2H FAS FBXO2 FERMT1 GP9 H1-4 HAS3 HRH1 IKZF5 ITGB6 KCNK3 KISS1 KRT80 LACC1 LAMA3 MAB21L4 MAP10 MARCHF5 MARCHF9 MPZL3 MTARC2 NCEH1 NFIA NKAPL NR0B2 NRG1 NRIP3 PIR PLEK2 PLPP2 POLR1G POP1 PRELID2 PUS7L RAET1L SAMD4A SEPTIN6 SEPTIN7 SFN SGMS2 SH3RF2 SIGLEC15 SLC29A3 SLC35G2 SLC41A2 SLITRK4 SLPI SPAG1 SPOCD1 SPRED3 SST SYNGR3 TBC1D2 TYW5 ULBP2 WNT7A ZNF555 ZNF670 ZSCAN22

Column: 41598_2020_57723_MOESM3_ESM.xls-venn_subsets-GSE23911_RPTEC_GSE75949_NPC
Caption: Supplemental Table S5
Genes (388): AADAT ACACB ACADL ACAP1 ACE2 ACOT11 ACP5 ACY1 ADA2 ADAMTS19 ADCY4 ADGRF5 AGMAT AGT ALB ALDH1L1 ALDH8A1 ALDOB ALOX5 ALPL AMY2B ANKMY1 ANKRD13B ANO9 APOD APOLD1 AQP11 AQP9 ARAP3 ARHGAP30 ARL15 ARMCX4 ARRB1 ASCL2 ATP1B2 ATP6V1B1 AZGP1 B3GAT1 BATF BBOX1 BHMT BHMT2 C1orf162 C22orf23 C5 C6orf47 CA4 CA5B CACNA1H CACNB3 CALML4 CASP1 CCBE1 CCL21 CCL3 CCL4L1 CCL4L2 CCL5 CD247 CD34 CD6 CD72 CDYL2 CETP CFAP418 CILP CLDN14 CLEC18C CLEC2D CLEC7A CLRN3 CMYA5 COL14A1 COL23A1 COL6A3 COL8A2 CORO1A CPT1C CPXM2 CSF2RA CUBN CYP26B1 DAPP1 DCN DEF6 DEPDC7 DHDH DHFR2 DHRS4L2 DNA2 DNAH14 DNAJC25-GNG10 DNASE1 DNASE1L3 DNLZ DOCK10 DPEP1 DPYS DRD4 DTWD2 DYNLRB2 EAF2 ECM2 EGR2 EIF4EBP3 ENPP1 ENPP2 ENTPD5 ERBB4 ERCC5 ERP27 EVI2A FAM107A FAM181B FAM20A FBLN5 FBP1 FCAR FCGBP FGD5 FGF9 FGFR3 FHDC1 FMO1 FYB1 GATM GCGR GFRA2 GHR GIMAP5 GIMAP6 GJD3 GK GLB1L GLYAT GNG10 GOLGA8B GPHRB GPR146 GPRASP2 GPT GRAMD1C GRAP GRTP1 GSTM2 GTF2IRD2B H2BC18 H4C12 H4C14 HAVCR2 HGD HIC1 HLA-DQA1 HMGCS2 HOXD3 HSPA12B HSPA1L HSPB2 HSPBAP1 ICOSLG IGSF11 IL10RA IL17RB IL18 IRF8 ISM1 ITGA7 ITGB2 ITGB7 ITK JAML JHY KHK KIAA1328 KIF26B KIF27 KL KLF15 KLHL3 KYNU LAIR1 LAT LAYN LCP2 LDB2 LIPC LRIG2 LRP2 LRRK1 LUC7L2 LYPD6B MAFA MAGEL2 MANSC1 MAP4K2 MAPK4 MAPRE3 MARVELD3 MATN2 MBNL3 MCM10 MGAM MGAT3 MME MMP23B MN1 MRPL53 MS4A4A MST1 MT1H MUC20 MX1 MX2 MXRA5 MYO18A NAT8 NBL1 NBPF10 NCALD NEIL1 NELL2 NKAIN3 NKD2 NME2 NOMO1 NOMO2 NOSTRIN NPEPL1 NR4A2 NTN1 OLR1 OVGP1 PARVB PCDHB2 PCDHB9 PCK1 PCP4 PDE1A PDE4DIP PDE9A PDGFRL PDLIM3 PDZK1 PGAM4 PGM5 PHF7 PIGW PKD1 PKHD1 PLA2G4B PLCG2 PLCL1 PLCL2 PLEKHA7 PLIN5 PLPPR1 PLSCR3 PNCK POLR2J3 PPFIBP2 PPP1R16B PPP2R2B PRLR PRODH2 PRR15L PRRG2 PSD2 PSMA6 PTCD1 PTGDS PTGIR PTH1R PTTG2 PURG PVALB RAB17 RAB24 RAB43 RAB4B RAI2 RASAL3 RASGRP3 RBM34 RBP5 RDH5 RENBP RFFL RFX3 RGN RGS1 RIPOR2 RND2 RNF150 RNF152 RNF157 RNF31 RTN1 SALL3 SCG5 SCHIP1 SCML2 SEMA4G SERF1B SERPINA5 SERPINF2 SFMBT2 SGK3 SLC16A10 SLC22A11 SLC25A34 SLC26A1 SLC27A2 SLC27A3 SLC2A9 SLC39A5 SLC49A3 SLC5A2 SLC5A8 SLC7A7 SLC9A9 SLFN11 SMN1 SNURF SPARCL1 SPC24 SPOCK2 ST3GAL6 ST6GALNAC2 STIMATE STOX2 STXBP6 SULT1A1 SULT1A3 SYPL2 SYT17 TAF4 TCFL5 TCP11L1 TEK TEKT2 TFAP2A TFF3 TGFB3 THBS4 THOC3 TIRAP TLR5 TMEFF1 TMEM171 TMEM207 TMEM213 TMPRSS2 TMT1B TNFRSF6B TNNT2 TP53I11 TRAPPC4 TRPC6 TSHZ2 TSPAN18 TSPAN7 TTC4 TXNDC5 UBXN11 UGT2A3 UGT3A1 USP49 VPS8 WAS WBP1 WDR72 WHRN WNT11 XPNPEP2 ZFHX2 ZGPAT ZNF132 ZNF138 ZNF154 ZNF385D ZNF460 ZNF660 ZNF682 ZNF699 ZNF713 ZNF763 ZNF821 ZSWIM5
